Gene lists read by software from the paper's tables and supplementary files (Rummagene). Names were converted to human gene symbols, whatever the organism studied; row order is not kept.

Genes (155): OPRM1, PSMD6, NQO1, ADRB1, PGR, HIF1A, PSMD3, ALOX5, MAPK3, GSTM2, CYP1A1, MAPK10, ADRA1D, BAD, CHEK2, F7, SREBF1, MYC, SOD1, ACACA, CYP1B1, TOP1, CASP9, CXCL2, IGFBP3, COL1A1, RUNX2, PPARA, GSK3B, IL1A, IGF2, CDK1, RB1, NR1I3, CAV1, IFNG, NR1I2, SPP1, PRSS1, CXCL8, NFKBIA, RELA, TP53, E2F2, MMP1, GSTM1, GSTP1, CYP1A2, PRKCB, F3, IL6, FOS, BCL2L1, EGFR, VCAM1, TOP2B, INSR, APOB, MAPK14, PTGS2, PTGS1, AKR1C3, IL2, NCOA2, CTSD, MAPK1, MAPK8, CCNA2, ATP5F1C, CCND1, HTR2A, BAX, DRD1, PRKCA, CHRM1, GJA1, CAT, AKR1C1, ERBB3, THBD, ERBB2, CHRM5, CXCL11, PSMD12, EGF, CHRM4, NKX3-1, CHEK1, TGFB1, CHRM2, E2F1, ESR2, OLR1, NFE2L2, CES1, ADRB2, MMP3, CCNB1, NCF1, ATP5F1B, CASP3, NOS3, PPARD, RXRA, SELE, CDKN1A, IL1B, BIRC5, KDR, CRP, HSF1, STAT3, PPARG, CDK2, SLC2A4, AR, IL10, MAOB, CXCL10, ADIPOQ, ADRA1B, CDK4, MGAM, LDLR, CD40LG, RXRB, IL4, IRF1, ODC1, NR3C2, UGT1A1, TOP2A, BCL2, STAT1, ELK1, SERPINE1, PTGER3, RASA1, CYP19A1, HSPB1, AKT1, TNF, PARP1, XDH, SCN5A, ICAM1, JUN, CYP3A4, VEGFA, MMP9, CASP8, PLAU, COL3A1, NOS2, NCOA1
Column: 2178610.f1.xls-Sheet1-node1
Caption: Supplementary 1. PPI combined score  Click here for additional data file

Genes (148): OPRM1, MAPK8, AR, MMP1, PSMD3, UGT1A1, HK2, CDK2, CCND1, HTR2A, CDK1, JUN, CAT, CCL2, ELK1, NFKBIA, IGFBP3, CASP8, IL6, NCF1, PRSS1, CHRM2, STAT3, PPARD, VCAM1, CCNA2, IFNG, E2F1, SULT1E1, PLAT, ATP5F1B, COL1A1, IL1B, NCOA1, SELE, ODC1, RASA1, EGF, NQO1, MPO, SOD1, PCOLCE, ADRA1D, CALM2, CRP, PLAU, APOB, MAPK14, SERPINE1, FOSL2, RXRB, ERBB2, F3, GSR, PSMC4, AKT1, PSMD6, TOP2B, BAD, PLB1, HSPB1, MMP9, ERBB3, IL4, BIRC5, CXCL11, KCNH2, OPRD1, SLC2A4, CYP19A1, PTGS2, ESR2, NR1I2, TNF, NCOA2, CCNB1, FASN, KDR, PPARA, CHRM4, NOS3, CXCL8, LTA4H, RELA, MMP2, CD40LG, CDKN1A, EGFR, SREBF1, CASP3, ESR1, PRKCB, AHR, GSTM1, RUNX2, TOP1, IL2, CHRM1, CTSD, ICAM1, MYC, CHRM3, ADRA1B, MAPK3, BCL2L1, TGFB1, MAPK10, VEGFA, HIF1A, NOS2, GRIA2, CDK4, NFE2L2, ATP5F1D, CYP3A4, GSTM2, CAV1, CYP1A1, HMOX1, ADRB2, CYP1B1, ACHE, CHEK2, CXCL10, DRD1, PTGS1, AKR1C3, TP53, IL1A, GSK3B, IRF1, CASP9, RB1, FOS, INSR, PTGER3, BCL2, MMP3, CYP1A2, E2F2, PSMD12, ADIPOQ, MAPK1, ABCG2, GJA1, BAX, CHEK1, PPARG
Column: 2178610.f1.xls-Sheet1-node2
Caption: Supplementary 1. PPI combined score  Click here for additional data file

Paper: PMC6317126
